Paper: PMC8548690
Gene lists read by software from the paper's tables and supplementary files (Rummagene). Names were converted to human gene symbols, whatever the organism studied; row order is not kept.

Column: Table_2.docx-0-
Caption: Click here for additional data file
Genes (11): LIF HGF IL13 IL5 IL7 IL2 CSF2 IL15 BDNF IL4 EGF

Column: Table_1.docx-0-First_a; Table_1.docx-1-Second_b; Table_3.docx-0-First_N_35; Table_3.docx-1-Second_N_24; Table_3.docx-2-First_N_73; and 1 more
Caption: and TNF-β were excluded from the analysis. Assessment of the remaining 37 cytokines ( **Supplementary Table S1A**)  Click here for additional data file
Genes (23): IL4 IL18 EGF CCL2 VEGFD CXCL1 IL13 HGF IL2 IL5 BDNF CCL5 CSF2 LIF IL10 IL15 IL27 CXCL8 VEGFA KITLG IL6 IL7 IL22
